Paper: PMC8666277
Gene lists read by software from the paper's tables and supplementary files (Rummagene). Names were converted to human gene symbols, whatever the organism studied; row order is not kept.

Column: CPR-54-e13135-s001.xlsx-34_core_autophagic_genes-34_core_autophagic_genes
Caption: integrated gene expression, copy number alteration and methylation of 34 core autophagic genes (Table **S1**)  Table S1  Click here for additional data file
Genes (34): ATG7, PIK3C3, ATG16L1, MAP1LC3A, RUBCN, TSC1, RHEB, ATG3, ATG9B, ATG13, ATG2B, ATG5, BECN1, ATG12, ATG10, ATG101, MAP1LC3B, PDK1, ATG4B, ATG4C, TSC2, RB1CC1, MTOR, ATG16L2, SH3GLB1, ATG9A, ULK1, ATG2A, PIK3R4, PRKAA1, GABARAP, ATG4A, ATG4D, AKT1

Column: CPR-54-e13135.nxml--Primer_Name
Caption: The SW**1**  Sequences of primers used for RT‐RCR analysis (Human)ZFP36L2RAB13ATG2BFIP200ULK1ATG16L1
Genes (6): RB1CC1, ATG16L1, ATG2B, RAB13, ZFP36L2, ULK1
